Paper: PMC6482937
Gene lists read by software from the paper's tables and supplementary files (Rummagene). Names were converted to human gene symbols, whatever the organism studied; row order is not kept.

Column: peerj-07-6761-s006.xlsx-Sheet1-mRNA
Caption: Table S2. The protein-protein interaction network of co-expressed genes.Gene name and Pearson |R|  Click here for additional data file
Genes (71): ABCG2, BABAM1, C11orf68, CA4, CCL16, CCS, CCT6B, CD2BP2, CD34, CIRBP, CLEC3B, COA5, CORT, COX14, ECSIT, EIF3G, FDX2, FGF7, FIS1, FKBP8, GABARAP, GNG11, GPX4, GSTM5, H4C11, HFM1, HSCB, HTR2B, KAT8, LEFTY2, LSM7, LYRM4, MPL, NCAM1, NDN, NDP, NDUFA11, NDUFA13, NDUFB10, NDUFB7, NMRAL1, NRF1, NSMCE1, OXLD1, PFDN5, PIN1, PQBP1, RAB11B, RAMP2, ROM1, RSPO1, SAG, SELENOM, SLC2A4, SOD3, STX5, TACR1, TCEAL6, TCEAL7, THYN1, TRAPPC5, TRAPPC6A, UBA52, UBXN1, UQCC3, USE1, VAMP2, WDR83, WDR83OS, XAB2, YJU2
